Gene lists read by software from the paper's tables and supplementary files (Rummagene). Names were converted to human gene symbols, whatever the organism studied; row order is not kept.

Genes (35): BMP2 BMP4 BMPR1A CACNA1G GATA4 GATA6 GJA1 GJA5 GJB6 GJD3 HCN4 HEY1 HEY2 HOPX ID2 IRX3 ISL1 MSC MSX1 MSX2 NKX2-5 NOTCH2 NPPA NPPB PITX2 SCN5A SHOX2 SMAD1 SMAD4 SMAD5 TBX18 TBX2 TBX20 TBX3 TBX5
Column: DataSheet1.docx-1-Protein
Caption: Click here for additional data file

Paper: PMC8924464
